Source: Rummagene, which extracts columns of genes from supplementary tables. Genes are given as human symbols even where the study used another organism, and not in the table's order.

Genes (25): ACYP2 APMAP CLMP CLSTN3 ELOVL5 FKBP5 HIBADH JAGN1 LPCAT3 MCCC1 MCCC2 MOSPD1 PEX11A PEX16 PMPCB PYGB RBM47 RNF5 SAMM50 SERPINB1 SLC1A3 SND1 TMED4 TMEM97 TRUB2
Column: 12864_2024_Article_10008.nxml-Table_1-Gene_symbol

Genes (30): ACAA1 ACOX1 ACSL1 ACSL3 ACSL4 AGPS CAT CROT DHRS4 DHRS7B ECH1 ECI2 GSTK1 HACL1 HSD17B4 HSDL2 IDH1 IDH2 ISOC1 MFF NUDT12 PEX11A PEX16 PEX19 PEX7 PMVK PXMP2 SCP2 TKT VWA8
Column: 12864_2024_Article_10008.nxml-Table_3-Human_30; 12864_2024_10008_MOESM4_ESM.csv--Gene_Symbol_human

Genes (16): APMAP CLMP HIBADH JAGN1 LPCAT3 MCCC1 MCCC2 MOSPD1 PMPCB PYGB RNF5 SAMM50 SERPINB1 SLC1A3 TMED4 TMEM97
Column: 12864_2024_10008_MOESM3_ESM.csv--Gene_Symbol; 12864_2024_10008_MOESM3_ESM.csv--Ensemble_ID_human

Genes (28): ACAA1 ACOX1 ACSL1 ACSL3 ACSL4 AGPS CAT CROT DHRS7B ECI2 GSTK1 HACL1 HSD17B4 HSDL2 IDH1 IDH2 ISOC1 MFF NUDT12 PEX11A PEX16 PEX19 PEX7 PMVK PXMP2 SCP2 TKT VWA8
Column: 12864_2024_10008_MOESM4_ESM.csv--Ensembl_ID_human

Paper: PMC10837983
